Paper: PMC12679536
Source: Rummagene, which extracts columns of genes from supplementary tables. Genes are given as human symbols even where the study used another organism, and not in the table's order.

Column: am5c15229_si_001.pdf-0-Page
Genes (14): RPS13 RPS15 RPS16 RPS17 RPS18 RPS19 RPS20 RPS21 RPS23 RPS24 RPS25 RPS26 RPS27 RPS5
